Paper: PMC5356706
Source: Rummagene, which extracts columns of genes from supplementary tables. Genes are given as human symbols even where the study used another organism, and not in the table's order.

Column: oncotarget-07-84883.nxml--Gene_name
Caption: genes with higher H3K9me3 enrichments in HBx-expressing cells than in controls included DAB2IP, FABP3, SHANK**1**  HBx induced H3K9me3 enrich promoters in hepatoma cells identified by CHIP-chipARMCX3BTBD17CD99P1DAB2IPDDX50FABP3GAPDHSGCNT1KLHL34MBD1MIR6089PLEKHG6SETDB2SHANK1SLC16A3SUV420H2ZNF185ZNF295-AS1ZP1ATAT1BAIAP3KCNN1SLC12A5SMYD5ZNHIT1
Genes (22): BTBD17, SLC16A3, SLC12A5, SMYD5, KCNN1, FABP3, SETDB2, BAIAP3, DAB2IP, SHANK1, GAPDHS, KLHL34, ZNF185, PLEKHG6, GCNT1, ZP1, MBD1, DDX50, ZNHIT1, ARMCX3, KMT5C, ATAT1

Column: oncotarget-07-84883-s003.xlsx-Sheet1-Column_GeneName_The_gene_which_the_peaks_overlap_its_promoter
Caption: “de novo” when transfected with HBx-expressing plasmid (Figure 2B and 2C, Supplementary Table S1, **S2**)
Genes (130): CCDC18, ARMCX3, S100A8, SEC14L6, PRF1, MCTP1, AMT, RELT, SLC5A5, MAGED2, DNASE1, KLK4, GCNT1, CDK5RAP3, NPW, GPR35, ZNHIT1, PLEKHG6, PLXND1, ZHX1, SLC12A5, JUN, LSP1, CD177, SOWAHD, DMKN, GPR139, GPR148, BTBD17, DDX50, FSCN2, CAPNS1, OCLN, PBX2, OR1K1, RCCD1, METRN, TDRD1, ZP1, MFN1, SPON2, STK16, MAGEA1, SHANK1, CABP2, SLC6A9, HHATL, GAPDHS, ARFGAP2, EXTL1, EFEMP1, ALDH3A1, UQCRH, MUC1, RHOXF2, GLB1L, SMYD5, SCGB1A1, LCN12, ZSCAN18, DNAJC14, FOXP1, OLFML2A, SPACA4, ZNF185, MAPRE2, CCDC186, PNMA5, FXYD3, GRIK4, KCNJ12, C20orf173, GPR4, RHOXF2B, HMOX2, SRPK3, PKP3, BAIAP3, FGFR2, FASN, KCNN1, FLI1, ADAM8, DGKQ, PRKAR1B, PSPN, WDR90, FOXE3, CRCT1, MBD1, FADS6, CTCFL, NLRP6, ATAT1, PODNL1, LIMK2, ZFAND2A, GNRH2, HECTD3, PSD3, TOX, TNS4, TMEM95, PLCXD1, GAL, CIMAP1C, NEU4, HAS1, NKG7, DAB2IP, BTBD16, CLU, GFAP, FABP3, CAB39L, SIGIRR, ADORA2A, ATP2B2, PSD, PDLIM7, PTGFRN, SLC16A3, PERM1, SHC1, INHBE, GNAS, KLHL34, NMRAL1, ZHX1-C8orf76, CEACAM4

Column: oncotarget-07-84883-s004.xlsx-Sheet1-Column_GeneName_The_gene_which_the_peaks_overlap_its_promoter
Caption: when transfected with HBx-expressing plasmid (Figure 2B and 2C, Supplementary Table S1, S2 and **S3**)
Genes (112): CDK5RAP3, SERPINE1, RCOR2, PDLIM7, PPP1R18, FAAP20, TMEM235, P2RY2, LDB3, SCUBE3, PRY2, CA12, TOGARAM1, FRMD6, PROZ, BTBD17, CENPS-CORT, RBMY1B, ATP5ME, FLNC, DDX50, PRCD, PLA2G2E, NLRP6, TMED1, HAPLN3, CIDEB, SLC25A47, CHID1, NMRAL1, NTSR1, CRIP2, GMPR2, NIT1, PURB, CLDN12, BEND5, TUBA4B, GRIN2C, KLHL34, SCN4B, PPFIBP2, CEMP1, SLITRK2, FLII, STRA6, CDHR1, SMYD5, EFNA4, OPN3, KLHL30, ATAT1, BGLAP, COPE, NRL, SDK1, RFPL2, SHANK1, MIEF2, TSPY2, HBZ, SCAND3, BIRC7, PRY, HECTD3, PDE4B, GPR148, SLC19A1, UBL5, CZIB, PFDN2, KCNN1, CST5, CYGB, FKBP11, PLEKHG6, SLC16A3, SLC52A2, ADARB1, RBM24, SNCA, NEDD8-MDP1, CYB5R3, ACVRL1, UBE2M, CTPS2, MCF2L2, SLC12A5, HGH1, GAPDHS, NTRK1, SRPK3, PADI1, DDX49, LTB4R, PLCH2, SHISA6, PTPRCAP, DDX41, SPC25, ZP1, CPNE5, PTPRA, TUBA4A, ARMCX3, SSR4, TMEM40, WNT10B, GCNT1, KCNH5, DNAJB1, SH2D2A

Column: oncotarget-07-84883-s002.xlsx-EnrichmentPeaksInGenePromoter-Unnamed_8; oncotarget-07-84883-s002.xlsx-SummaryEPInGenePromoter-Column_GeneName_The_gene_which_the_peaks_overlap_its_promoter
Caption: SMMC-7721 after transfection of HBx-expressing plasmid, 539 and 469 in controls respectively (Figure 2B, **Supplementary Table S1**)
Genes (621): SLC9B1, MUC1, TREX2, PRY2, SLC6A9, IRGQ, CEACAM5, FRMD6, ZNF70, SLC12A5, COMT, SLC25A48, SCUBE3, DGKQ, C3orf18, CATSPERQ, GPR4, BCAR1, HES3, WFIKKN1, SLC41A3, CLMN, RGS3, CHID1, BGLAP, WNT3A, SCRT2, C6orf52, MAGEA3, GPR37L1, ST8SIA5, MYH1, DEF6, ZP1, SRPK3, ADARB1, GAPDHS, C16orf90, GABRP, ARMCX3, ATP8B2, KRT15, ZSCAN18, LSP1, GNAT1, FES, NIT1, CENPS-CORT, TAB2, NCMAP, GPR119, OR1K1, FOXP1, RORC, TNXB, METRN, RBM24, CEP83, CLIC3, CTBP2, AKT1, NRL, GRK1, RHOXF2, CD300C, RBMY1D, TSPOAP1, KCNAB2, PTGFRN, HLA-DPA1, VWA1, SSR4, ARFGAP2, DDX50, CDHR1, NDUFS8, NYNRIN, TMED5, MAN2A2, TBX3, SOST, UROD, HILPDA, ZNF558, AVP, PSD3, SPON2, OGFOD2, FXYD2, DKK1, HGH1, TSPAN4, FLNC, CYB5R3, SNCA, CDK2AP1, INHA, DMTN, SLC26A6, TMIE, CEACAM21, LDLRAD1, SLCO2B1, GRIN2C, HAS1, IDH3G, PPP1R18, SLC25A19, GPHA2, OTOF, SPTB, WNT10B, CRYZ, DENND2D, TOGARAM2, LILRB2, IFITM2, FOXL2NB, LRRC41, PNKP, SMIM5, GRHPR, MPDU1, CCDC197, ALDH3A1, STK16, SLC6A1, SLC35E4, FAM89B, LY6G6D, PLXNA1, ECE1, RCCD1, AQP6, TSKS, TMEM240, HAPLN3, TMEM150C, KPRP, FGFR2, SIGLEC8, NUP50, TSSK6, OCLN, TNFRSF10C, RFX4, CHST8, GNAS, TBC1D26, PTGDR, BAIAP3, AMDHD2, SPACA4, CCND3, CTCFL, DLD, GATAD1, EFEMP1, SOWAHD, HMOX2, SLCO4C1, PFDN2, RGS11, TPSB2, ARHGAP27, IL16, KCNN3, GNRH2, PADI1, MBD1, PROZ, CA12, PTPN7, B3GAT1, BEND5, SDK1, OPN3, ADAM8, UBE2M, ZAP70, PLCH2, PLCXD1, KLHL34, GPR139, IRF7, TTC23, ZFP41, ADORA2A, C15orf62, PAQR5, CALHM2, MIEF2, GDF2, SMPD1, FADS6, ITPKC, BPNT2, RBM33, CIDEB, CAPNS1, CARNS1, CYP4F8, PKP3, RBMY1A1, CERS3, NEDD8, GPR35, HECTD3, ATAT1, PERM1, TUBA3C, SIX1, NPFF, HES2, SAR1B, CYTH4, SCN4B, LRRC30, STK24, OLFML2A, AMPD2, RBMY1B, GRIK4, MAST1, RELT, CEACAM8, ZNF517, SCNN1A, WIPI1, PPP4R4, MRPL2, NDUFV1, S1PR3, DAB2IP, MTSS2, PRCD, CCDC186, UBE2F, CHRNB1, TCL1A, PDE6B, TOGARAM1, C10orf62, PLXND1, HHATL, FOXE3, USP19, TRAPPC3, SLC25A34, MZT1, NCR2, PPP1R1B, PRAP1, ZBTB47, DCUN1D2, NDUFA13, MROH5, FBXL15, OR5C1, RHOXF2B, TEPSIN, TCEA2, PRDM11, BRF1, ADARB2, SERPINE1, CD59, WDR90, LTB4R, MFN1, THOC1, ZHX1-C8orf76, GTF2F1, RBMY1E, CISH, CYGB, PRF1, LRRC75A, SLC35D3, PLA2G3, RRAD, FLII, UQCRH, TRPV4, NLRP6, TNNT2, NPW, HSD11B1L, SLC38A3, TMEM127, PURB, GREP1, CST9L, G6PC3, SIGIRR, COL20A1, PODNL1, CST5, TMC6, CRCT1, GPR173, FBLN2, SLC7A6, CLCNKB, MYL5, TRPM2, LRRC74B, MRPS26, CLU, NKG7, FAM25G, MGAT4B, FAM25C, LTB, FASN, ACVRL1, ZG16B, TYW3, TMED1, SLC16A3, DCANP1, CYP4F12, LIME1, S100A8, SLC6A6, MCF2L2, COPE, DNAJC14, SHISA6, DLGAP4, NTSR1, GGT1, KRTAP5-5, NPC1, SMYD5, FOXL2, SH2D2A, ERICH1, PSPN, TGOLN2, SLC25A47, SYT8, SLC41A2, PSD, CLDN15, PURA, PDLIM7, CARD14, GCNT1, LYL1, PPP2R2C, KMT5C, PEBP4, PEAK3, POU4F2, SSTR5, DNMT1, PBX2, POTEC, LZTR1, EXTL1, NEURL3, UBL5, VIL1, TDRD3, FAM236A, SCAND3, THOC6, ADAMTS8, NOXO1, LCN2, CD72, ATP2B2, MCTP1, CPEB1, LDB3, CSK, GFAP, LRRK1, GMPR2, SACK1C, BIRC7, EEF1A2, GLT1D1, FXYD3, PPFIBP2, KCNJ12, ZNF576, DDX49, ADAM15, UBL4A, BEND2, GTPBP4, PIGK, ZFAND2A, GRAMD1A, BTBD16, MAPRE2, DDIT4, WDR55, ADSS1, LRRC45, PPIF, C20orf173, MYO1C, KCNH5, GPR55, LZTFL1, CRIP2, TSPY2, GOLGA8B, TTC39C, OSBP2, TUBGCP6, MAP4K2, NDUFAF8, WDR81, TRMT61B, FOSL2, TGM1, MAP2, NEU4, PDGFB, CPNE5, KLC4, CZIB, JUN, ZFYVE28, PAK1IP1, SACK1A, NMRAL1, ST3GAL4, ATR, VAX2, ALS2CL, TMEM235, ATP5ME, ZBTB18, PAQR7, PSORS1C1, CD177, CNTNAP4, CEACAM4, LCN6, LRRC28, KLK4, KLHL30, OBSCN, PLA2G2E, TAF8, CLCNKA, WDR6, PSMB11, ARL5B, OXCT1, SPC25, MAPKAPK3, SHANK1, LTB4R2, RFPL2, KLK12, LTBR, RBP5, RBBP8NL, CDK5RAP3, CAPN12, FABP3, CST11, STRA6, PLEKHG6, CIAO1, PARP3, IDH1, PALM2AKAP2, ZHX1, KANK2, KCNC2, TGFB1I1, MSLN, LIMS2, FDXR, RTEL1, RHPN1, GLB1L, GAL, TMEM95, PGAM2, ABL1, SLITRK2, PTPRA, LGALS3BP, KCNN1, RXFP4, SCGB1A1, PNPLA7, DCD, NEDD8-MDP1, COQ8B, PITX2, PDIA2, CCDC18, NRN1L, BTBD17, CCDC171, CIMAP1C, ARHGEF9, KSR2, DOK3, PLD4, LCN12, SLC52A2, SYTL1, CEMP1, GPX4, EFNA4, AGER, ALAS1, PTPRCAP, PEX11B, RCOR2, ASIC4, SLC19A1, FKBP11, MAB21L4, PNMA5, TUBA4B, OASL, GP9, CABP2, CAB39L, GPR148, LHX3, PRY, RRP9, DNAJB1, CX3CL1, CAPN11, BORA, CELA1, CAMK2D, IGFALS, SLC44A4, DNASE1, CLSTN3, CLDN12, RNF224, NTRK1, SOCS7, MAGED2, LILRA4, SAP130, AMT, TRIM9, RIPPLY1, ITIH1, INTS6, DMKN, TPSG1, ACOT11, VTCN1, TOX, TMEM40, TRAPPC2L, ASS1, CHRM1, PDE4B, LAYN, P2RY2, FAAP20, ZNHIT1, OBSL1, KLK8, CCDC136, SEC14L6, SELENOV, INHBE, EPB41, C14orf180, HEXIM1, PAX6, TUBA4A, MRPL41, PMP22, MAPK6, ZNF185, SHC1, ITGB7, TMEM214, MAGEA1, PRKAR1B, HDHD3, GPR26, BEGAIN, SMIM45, EGFL7, DDX41, CD8A, TDRD1, CLDN8, HBZ, SETDB2, ATP6V0C, CRACR2B, TMC8, PTGIR, CTPS2, CRHR2, LIMK2, CFAP99, TCAP, PDLIM2, PPT2, SERPINA4, FLI1, KLHL28, SLC5A5, FSCN2, TNS4, AXL, PRMT2IP, C10orf143
